Source: Rummagene, which extracts columns of genes from supplementary tables. Genes are given as human symbols even where the study used another organism, and not in the table's order.

Genes (18): FGF1 FGF10 FGF16 FGF17 FGF18 FGF19 FGF2 FGF20 FGF21 FGF22 FGF23 FGF3 FGF4 FGF5 FGF6 FGF7 FGF8 FGF9
Column: ijms-27-01190.nxml-Table_2-Gene

Genes (10): ABCA1 ABCG1 ACTB DHCR24 FDFT1 HMGCR HMGCS1 LDLR LSS SQLE
Column: ijms-27-01190.nxml-Table_3-Gene

Paper: PMC12898303
